Paper: PMC12655078
Gene lists read by software from the paper's tables and supplementary files (Rummagene). Names were converted to human gene symbols, whatever the organism studied; row order is not kept.

Column: pharmaceuticals-18-01723.nxml-Table_2-Target
Genes (5): SIRT6, SIRT2, SIRT7, SIRT1, SIRT5

Column: pharmaceuticals-18-01723.nxml-Table_1-Isoforms
Genes (7): SIRT2, SIRT4, SIRT7, SIRT5, SIRT1, SIRT3, SIRT6
